Paper: PMC4157955
Gene lists read by software from the paper's tables and supplementary files (Rummagene). Names were converted to human gene symbols, whatever the organism studied; row order is not kept.

Column: v1.xml-Table_1-mRNA
Genes (7): CNP GUSB NPPA NPPB NPR1 NPR2 NPR3
